Gene lists read by software from the paper's tables and supplementary files (Rummagene). Names were converted to human gene symbols, whatever the organism studied; row order is not kept.

Genes (155): EPPK1, IGSF10, MTMR11, FMNL2, CIDEC, ZNF233, AMDHD1, PDGFA, KDELR3, DUSP8, ROPN1L, CKS1B, MT1X, E2F7, HAAO, TUBB2A, LCN2, NTN3, NOP58, RGS5, MGAM, CCDC30, SPC24, AASS, UGT2A3, ADAMTS4, UBD, RELL1, TFPI2, UGT3A2, SDCBP2, ABCB11, PHLDA3, CH25H, MTX3, CIDEA, PFKFB3, CPS1, LGALS3, PDZK1IP1, LYVE1, ACADSB, TUBB2B, DUSP19, ITPRIPL2, IDI1, SERPINE1, DDIT3, SLC16A11, ADAMTS7, TTC39A, G6PC1, KCNJ10, ATF3, HAL, SPHK1, GPC3, FABP4, ODAD3, MTHFD2, HCN2, TJP2, MKX, TMEM252, ANXA2, HDC, IL3RA, GAS1, GSTA5, SERTAD1, GLS2, IL20RB, SEMA6B, SPON1, SAA1, RPP38, PTGDS, ZNF467, NSDHL, SEMA4G, PTPRN2, KRT8, FST, DUSP10, CDKN1A, OLR1, TUBA1B, MCM10, MAB21L3, WDPCP, FGF21, CYP1A2, ASB11, F2RL1, ABAT, RASL10B, NAA60, TMX2, ENPP5, ACER2, SLC16A1, CLDN23, ITGA6, CLCF1, IL1RAP, TOX2, CCR3, TNFRSF12A, ACYP1, SUCNR1, BTC, DEFB1, TLCD2, FTH1, CCDC17, TAGLN2, RPSA, PTPN2, PTTG1, CCDC107, PPM1K, FABP1, GPRC5A, OTUB2, PPP1R9A, FKBP5, KRT18, MAP9, CXCL6, SPIRE1, ETV4, CGREF1, EGLN3, MVD, BAX, IFI27, MARCO, TRAM2, H2AJ, MYO16, CDC25A, SLC2A1, CEBPD, ABCA6, KLHDC8A, HCAR3, CD33, DDIT4, JUN, ABCA1, TIMP4, ASS1, RNF152, IQGAP1, HMGN5
Column: mmc4.xlsx-overlap_genes_with_Mof-liver-DCLK3
Caption: JBC_JBC/2020/016079_8.xlsx

Genes (263): CTPS1, DUSP8, RASSF1, PKHD1, EHD4, ADCY1, ARHGEF2, S100A11, CD93, TIMP4, ASPA, LRRC45, SOX9, ZNF681, PTGFRN, ID4, TOX2, EGLN3, SLC24A3, PHLDA3, PTPN14, HEMK1, CHST11, CRIP2, CDR2L, FAM107A, NIT2, HBEGF, GYPC, CCR5, ID3, SLC7A1, GALNT15, CXCL12, CA8, ALOXE3, STK39, CLCF1, PTTG1, CARMIL1, KLF4, AFM, IFNGR1, NEDD9, MMAB, RFX3, TBC1D30, TUFT1, NETO2, LIMK1, ZNF667, BCL6B, ADAMTS7, CH25H, SLC7A11, ATF3, YWHAH, PDLIM7, MYL12A, MT1X, SEMA6B, LMCD1, FA2H, FABP4, TES, ALDH7A1, PDGFA, DPEP2, RTTN, WDR35, PLCL1, ELOVL7, MID1, SPECC1, OVOL1, SFN, EVA1C, CXCL6, AASS, IER3, SLC25A24, RIN1, IQGAP1, ADRB2, ADAMTSL2, CREB3L1, IMPDH1, RASIP1, DYNC2H1, NT5DC2, TUBB6, AMT, MAP9, STXBP4, COL4A1, GJA1, GATA6, SEMA3C, GLS, CES3, COLGALT2, DNAH2, ZYX, EDNRA, PDP1, ARHGAP6, GPX3, PSAT1, RFNG, SLC9D1, TLCD2, LRRC8B, TCF19, GBP7, DOCK8, IGSF10, PLA2G7, TAX1BP3, ESAM, GLIPR2, DBN1, RHOC, STK17B, THBD, BTG2, NPHP1, ITGA2, MTMR11, MTHFD2, SFXN5, ADAMTS4, SLC16A2, FAHD2A, DUSP5, RGS5, CIITA, HILPDA, SERPINB1, CREB5, SPON1, MAP3K6, IYD, SLC26A1, NCAM2, PDE10A, PDGFRA, PRR7, CD300LF, DGKA, SRGN, TPM1, PRMT2IP, PTGS2, CBLB, CHST8, OLR1, PRKCH, PLXDC1, ITGA8, PTGDS, GHR, APOLD1, UBD, STMN1, TNFAIP3, AKR1E2, PDE4C, ACADSB, PLPP2, RHOQ, KRT20, TNFRSF21, LRP8, SYT1, CD74, UCP2, SLC17A2, LSS, FDPS, KRT23, BCO2, HAAO, LPAR1, PHGDH, TPM4, DUSP10, GPRC5B, ACSS2, RASD1, SPHK1, NAP1L1, OLFML1, ABCC6, TFPI2, DKK3, SEC14L2, FBLIM1, SLC2A1, ACAA1, MYCN, OSBPL10, SLC10A6, FMNL2, ACSL1, NEIL1, MFGE8, ITPRIP, CYP1A2, ARMC9, E2F7, MAB21L3, EPO, SLC38A1, DLGAP2, FGF23, ANXA5, ADAMTS1, FHOD3, SHISA9, PDZK1IP1, SORL1, ACER2, RHBDF1, MYLK3, CNTNAP1, PKM, PPP1R15A, ALDH1L2, WDR76, TGM2, UNC5B, PPM1K, TRIB2, BAX, MME, SARDH, GAS2, ASPDH, CXCL2, CYS1, MMP19, TMSB10, ARHGEF37, TTC39A, TMEM237, MCM10, PRR16, RAB31, BEX1, RGS4, CXCL14, NECAB1, GDF15, FAM124A, BBOX1, PLAUR, FSD1L, CCL2, SLCO1B3, UAP1L1, ARNT2, LIPC, NR4A1
Column: mmc3.xlsx-264_overlap_genes-Overlap_genes_between_MOFΔ_livers_and_human_NASH
Caption: JBC_JBC/2020/016079_7.xlsx

Paper: PMC7948572
